Source: Rummagene, which extracts columns of genes from supplementary tables. Genes are given as human symbols even where the study used another organism, and not in the table's order.

Genes (2291): DNAJB14, PHLDB2, XRN2, NDUFB2, ANKEF1, MDH1, THAP6, ACSL4, CDS1, MRPL52, MYO1D, MIF, SYNGR1, MRPL27, SECISBP2L, LCOR, ATP5MF, HELZ, MBOAT2, NGDN, TPI1, DDOST, DPH1, CBX5, TTPAL, RB1CC1, ID2, TUBA4A, YAF2, DYRK1A, DNAH14, RPSA, TMEM143, RABAC1, MTCH2, HBB, PTP4A2, VMA22, ZMYM4, ELP6, OCA2, ARL5A, RIMOC1, EXOC6, ZMYM1, LRPAP1, RPL10A, GPX4, TAP1, RPS6KA3, ZNF460, REEP1, RIPK2, TNFSF18, NIT2, SLC44A1, GM2A, DNHD1, GTF3C5, DUSP5, ZNF711, SNRPG, RPS19, CDKN3, CSTPP1, HIPK2, RAB3B, SLC38A1, PSMA2, ATP2B1, GLT8D2, ATP5PO, RCN1, HACD2, DGKH, CD2BP2, FERRY3, CEP97, ENO1, IPO7, CPNE8, JADE1, NFS1, PHF23, YY2, LY96, SHLD2, ZNF644, PKM, TOMM6, ZBTB33, PPIA, LRRC58, PEBP1, MT-ND3, BRCC3, TSEN15, ERAL1, PSMD7, SHPRH, TSR2, BANF1, C1QBP, GPHRB, HIGD2A, LRRK2, CUX1, ARL6IP5, NDUFA12, NR2F2, STAG1, PHGDH, USP13, CFAP96, DGLUCY, SLC7A1, TGFBR3, PHLDA1, HINT2, UBE4A, RALGAPA1, PLA2G12A, MRPL51, LUZP1, PDK3, INTU, NEO1, SKP2, FOS, SELE, RUFY3, PSMD4, INO80D, WDR77, ETAA1, GMCL1, ATP5MC3, POMP, DEPP1, SRSF5, JMJD1C, NFATC3, CBS, MTMR6, CXCR4, MEA1, LDLRAD4, SERF2, RRP7A, STMN3, CENPW, TRIM13, VCPIP1, LINS1, MT-ND4L, YJU2, DZIP3, CHD9, LRIF1, YIPF6, PSKH1, ZNF449, SORL1, TUT4, LRP2, FGF9, FNIP1, CSRNP3, DCAF1, ATR, AVL9, NCOR1, RPS14, RPL39, OCRL, ZNF721, FER, SYNJ2, POLR2E, TRIM33, RNF170, KCNAB1, PRDX5, MARK4, LIN54, NOP10, RFC1, PLEKHA1, USP53, RPL6, RSRC2, FAM221A, UNC50, RAP2B, SPIN1, MBTPS2, NPAT, NINJ1, EIF6, ETFA, ITGA1, PGF, NDUFS2, EPHX2, ZNF614, ASPM, SMAD4, HIPK1, RSF1, TNFAIP3, PLAGL2, GPRC5A, KIAA0753, H2AC20, TMTC3, PSMA7, FKBP4, KPNA2, VSNL1, VKORC1, LNPK, SNRPD2, RPLP0, QKI, DNAJB1, ZNF697, DYM, RNASEH2A, COL27A1, RPS27A, PTPRG, TIMM8B, SIAE, RPLP2, MT-ND6, MYH10, USP43, RFXANK, TBC1D9B, ZFP37, CADM1, DRG1, ALKBH3, PTMA, HMGB1, RPL38, POLR3K, MOSMO, GPR27, FTL, MRPL40, MDH2, GBF1, NUDT1, TMEM147, PAFAH1B2, LNX2, HNRNPM, RNASEK, RPS13, PRKAB2, HMGN5, COX7A2, JPT1, RPS18, PKD1, PSMB6, ZFR, RLIM, PIR, NEIL1, CMTM3, RB1, NASP, TC2N, XRCC3, GOPC, KLHL8, SDHAF1, SIVA1, NBN, PSMA6, ALDOA, NDUFAF3, WDR83, E2F3, RAB3GAP2, COA5, HYPK, TLK1, WNK1, SLC16A9, SYNJ1, ADD3, KAT6B, RPS15A, FOXO1, RP9, IL7, CAV1, RPL14, CFAP69, CALR, DAP3, LYPLA2, NME1-NME2, EIF2AK3, POLR1F, MAP3K1, RPS15, ATAD2B, XPR1, WASF1, DIAPH3, NUP153, MR1, TUBB2B, B2M, CDK6, HSD17B7, SCARB1, NPM1, WDR36, SLIRP, MYCBP2, SNRPF, PTP4A1, CCNL2, EEA1, UQCR10, RBM27, UBXN2B, REL, ANXA2, EDRF1, LNPEP, SLC27A2, UBE2C, SERPINB8, LRRC40, NUDT5, S100A11, ZBTB11, CERT1, NDUFB11, MAPK9, ZKSCAN3, USP24, G2E3, COBLL1, AKT3, GLIPR1, BICC1, BTBD1, NIPAL1, JMY, IDE, PSMA5, GALM, RPL35, MCUB, SMC6, DENND1B, SYNJ2BP, GOSR1, CDKN2A, EIF4EBP2, AGO1, STAM2, CD69, HACD3, RERG, CEP120, NIPSNAP1, TMEM135, DBT, DDX39B, RTCB, TOE1, EIF4A2, TMEM161A, ZNF654, MED31, AK4, ANKRD26, TAOK1, STX4, PRPF39, RPL10, PFDN1, MRPS7, RGS19, PYCR3, SPX, CCDC186, DNAI3, CCDC167, PNN, KAT2B, RPL26, RPS25, RARB, CNTLN, GPD2, SKIC8, PRR14L, SAMD11, LARP6, CCT3, SDCBP, RPLP1, WASHC3, SLC12A7, RPL27A, ATAD3B, CCDC88A, MECP2, GNA13, SLC26A2, TADA3, PAAF1, HOXC9, PRP4K, ELAVL1, HMGXB3, DRC9, CELF1, RPS4X, PPP1R21, ACTG1, NDUFA2, PRKN, LCLAT1, CAV2, RPS26, ALMS1, ACADSB, SLC25A40, SLC39A6, TIMM50, GPS2, MYO9A, MIS18BP1, RTRAF, RPS7, GRPEL1, ARID2, SLC4A7, ERI3, ZNF292, ARPC3, FANCM, PRELID1, HYCC2, TRAPPC1, RPL18A, UBE2W, LRR1, SPAG7, HINT1, SLCO5A1, ZNF148, FOXN3, PHC3, TNIP2, SSTR2, SAT1, RPAP2, KLHL24, NBEA, STX7, SNRPA1, IER3, TIMM44, MED29, FKRP, MOV10, LRATD2, PPIP5K2, RRAGB, ANAPC16, ANKRD1, USP44, UBXN1, ANK3, PPTC7, OTUB1, PPAT, STK32A, SOSTDC1, TNF, MAN1A1, PBXIP1, CDK17, MIB1, MOXD1, FEM1C, PTPRK, KLHL15, PDLIM3, TTC3, PTPN11, ID1, PSMA3, FAM193B, MAGED1, CDK4, KIF5B, TAF2, TNPO1, ERCC4, FABP5, CSTB, ARHGEF40, SLAIN2, ATF4, TAF9B, CUL5, IFT27, RAN, PUS7, CXCL2, YIPF4, SLC25A3, TRIM37, ELOVL7, RAD50, EFR3A, ATF7IP, RFTN1, GDF15, ABITRAM, FANCL, FAAP24, UBQLN1, PLAG1, MRTFB, NDUFS4, RUNX1T1, ATP5MC2, RPL15, DNAJB11, PPM1E, MTDH, ALCAM, C11orf71, CALCB, POLR2I, CIP2A, MRS2, BTF3, PGAP1, ABCE1, TNIK, AGO2, HNRNPDL, LAMA4, ANP32B, NXT1, IL32, ZC3H12A, C1orf226, HOOK3, ARL13B, PPP6R3, EIF4A1, JUP, TGOLN2, RAET1L, USP49, PSMB1, MBNL1, TTC39A, NELFE, SUZ12, TEAD1, SACS, PFKFB4, SHKBP1, BARD1, NAXE, GLCE, CDK5RAP3, ABTB2, ATP5MK, SMC4, DOP1A, HLTF, FPGT, FHL1, SRSF7, MYO1B, TMEM42, ACTN2, TENT4B, FAM162A, ENPP1, REV3L, IGFBP2, RPL29, LAMTOR5, PKN2, NEMP1, RPL7A, ATP5F1A, DTWD2, H1-4, LIN28B, COMMD5, TRIP11, ZC3H7A, BOLA2, SAP130, POU2F1, UBN2, EFHC1, ARHGAP5, BCAT1, CCT2, PRSS23, TAF5L, MYL6B, SLC12A9, TJP2, ZNF618, WDR43, PIGU, SLC25A46, TMF1, FNIP2, RPL13A, CLDN12, MAP3K8, VIM, CFAP97, LSM7, SERPINF1, PIK3R3, ZCCHC8, MORF4L2, TMEM128, ELOVL6, PFN2, CEP126, LTN1, CCNT2, NXPE3, TRAPPC4, PMVK, TP53I3, GTF3A, SOS1, DNA2, TRIM32, MRPS15, XPOT, RASA2, GNG12, CERKL, RBM17, TNIP1, MGA, RPS23, EEF1D, MED12L, SMG1, CDC27, RBBP7, SNX4, OSBPL1A, HSPD1, IKZF5, COG4, MT-ATP6, SRSF6, TRMT1, UBR1, HECTD4, PAWR, SOCS4, APEX1, TAPBP, DCUN1D5, EIF3K, EXO5, CHIC1, RHOA, RO60, GAREM1, SCD, NPPB, TET1, N4BP2, BCAP31, ARL2, IRF2BPL, TMED8, TAGLN2, ANAPC1, ZNF462, GSN, FAM161A, SINHCAF, TMEM106C, MIER1, SLC16A10, DKK1, DSEL, TSPAN12, FBXO33, EXOSC4, IDI1, ACYP1, PET100, OSTM1, TMEM33, UQCRB, ZFP36L1, SLC25A39, MED14, MICOS13, RFC4, DCTN2, GNPTAB, C2orf42, BBX, PYGL, ENOPH1, MYC, BTBD3, DBI, TMT1A, SETD2, TPM4, ANKRD36C, PM20D2, CDC26, NDUFV1, PARP12, ME1, PUS7L, EBNA1BP2, WASHC4, KMT2C, SLC7A2, UFC1, SSR4, TMEM44, PAQR3, CHCHD2, MON2, NCOA7, GLUL, RASEF, CARNMT1, KIF20B, CHCHD5, DTD2, RTF1, IMMT, PDE4B, TMEM219, ATP6V0E1, YIF1A, ABAT, XPO7, NF1, PRKAA2, HMGXB4, SHROOM1, WAPL, RPL30, TRMT112, NDUFAB1, LDHB, NAA10, PHB2, FOXRED2, WDR83OS, RMND5A, CTSH, TSNAX, KBTBD6, CCS, SRSF3, ASNS, METAP1D, SLF1, TXN, CAMSAP2, MORF4L1, KDM5A, RAB32, MRPS24, CIPC, AGFG1, ZNF232, B3GALT1, MMACHC, SVIP, XIAP, ISL1, SLC12A2, RPL11, OSER1, TRIP12, DNAJC6, ATP6V1F, IER2, PNISR, RPL27, MAP9, PPP4R2, PSMA4, ZNF480, DDHD2, ZCCHC2, NUAK2, PPP1R12A, QSER1, DNAJC1, SF3B5, ZSCAN30, METTL16, PTPN14, NDUFAF8, TEX2, LRRC37A3, SOX12, UQCC5, JUN, FKTN, MEPCE, TMEM131, SP110, CHD1, HECTD2, EIF3F, DISP1, L3HYPDH, HMOX1, EEF1B2, EGR1, PPP2R5A, SOS2, PHLDA2, COPS7B, MT-ND1, ASB7, RNMT, RPL23, NETO2, PDGFRL, TNRC6B, RBM47, USP33, NR1D2, SMC5, H2BC11, CENPH, TOMM7, BOLA3, RSBN1, LAMB3, PTBP1, EPB41, RPL36A, ZBTB10, GK5, ATP6V0A2, E4F1, NIN, ANXA3, DNAJC3, EPC1, ISOC2, POLR2L, TGS1, SULT1A1, DCAF10, CGA, HELB, CEP55, TMEM258, ANKRD52, ATP13A3, EPCAM, EFNA1, IDH1, SLC41A2, DEPDC1, SRPK1, RHOT1, RBX1, STXBP4, DICER1, IRAK2, ITGAV, KNL1, ARL14, ANKRD17, ZKSCAN8, CLK1, RNF217, SNRPA, CEBPG, ANLN, DENND4A, SLC25A44, APRT, ZNF142, RPS17, EVI5, EIF3J, LRRC1, SLK, CWC15, EP300, TNFRSF9, TMOD1, RPS9, WDR62, SARNP, C3orf52, MT-CYB, MRPL21, POLR1C, SGO2, DCTPP1, SLC25A36, VDAC2, WDHD1, PTPN4, MDM4, PHF3, FOXO3, ID4, USP18, OPTN, XRCC6, CARM1, HSP90AA1, CAPZB, SLC16A14, SGPP2, ATP5MJ, ATF2, CEP44, HMGA2, H3-3A, CCDC6, ENPEP, CDON, RAB11FIP2, PDLIM7, STK38L, XRN1, HECA, NDUFA3, YIPF3, CD70, PBRM1, SMURF2, CCNB1, MYSM1, DDX6, BAZ1B, REST, ZNG1F, MYH9, GPATCH8, NCKAP1, RAB9A, PSMC1, HLA-B, MYL12B, DENND2C, UBE4B, PTCD2, HOMER1, LPP, PTTG1, TAF1A, PPP2R2A, MT-ND2, NDUFS5, INSIG1, MINDY2, BTG3, CAT, MT-ND5, MAPK1, ODF2L, ELOB, GALK1, PSME1, PCNA, RAD23A, CELF2, CDCA7, RACK1, OST4, BNIP2, NDUFA8, RPL7, CD47, COX6B1, COX4I1, NT5C2, CLOCK, POLR2H, ETFB, GNG4, ATP5ME, NAGK, NBEAL1, IFRD1, FOXN2, EMC3, SOX5, BUB3, MOB1A, HNRNPA1L2, MAFG, PEX1, ANAPC11, H2AC7, TNNT1, RFX7, ZNF574, NECTIN2, CA2, TSHZ1, ILKAP, PLAC1, SELENBP1, PCNX4, THEMIS2, PLAT, NUP42, ALG10B, RBPJ, IP6K2, AARS1, LONRF2, UBR3, PCDH17, CLSPN, SLC8A1, GLRX2, RHEBL1, RPL36AL, ATRX, RASGEF1B, ESD, ORC5, PRRG1, GNG5, TUBA1A, SIRT1, KPNA3, ABHD14B, ZNF703, CXCL10, MYDGF, FAM120A, MT-ATP8, COX7B, STAG2, ACTR2, NDUFA11, PLBD2, UFL1, ARRDC4, LHX6, ATXN10, RASGRF2, MED8, CLU, RIF1, ARPC1A, PNPLA6, RPL22, GATA4, SLC5A3, GNAQ, RAD54L2, SPAG9, ACTB, CD83, ADPRS, RPL36, ROBO3, HMMR, DIPK2A, TRMT13, NOL7, DAG1, ZNF24, ZNF585A, SPOPL, RPS6, PTPN6, CYLD, ZFYVE21, PSD3, PIAS4, SMG7, TRIM28, CYB5D2, OXSR1, FNDC3A, ANGEL1, TUBA1C, H2AZ1, SELENOH, ZFC3H1, RPL12, ZNF106, GEN1, MCM7, MRPL38, CBL, CLIC1, MMGT1, TASOR, HEXB, MTFR1, TYW3, KIF11, BDP1, RNF145, DSG2, SYNE2, KDELR1, PDIA6, RAI14, SENP1, RLF, ZSCAN16, STMN1, DCAF8, SLC10A3, PROSER1, RNF181, DYNC2H1, KMT2E, PAK2, CCT5, TMEM256, BBS4, STS, CEP295, VDAC1, DMKN, SEC11A, COG5, SEC31B, LDHA, CERCAM, DDX11, COQ8A, POGZ, SLC39A10, DCAF4, HSPA13, SLC23A2, RMI1, UGCG, ZNF605, DNTTIP2, HSPA8, IFI30, EIF4E2, NPNT, PURA, LYRM7, CTSO, MCM4, SUMO2, SLC35B4, SCAF4, S100A10, FNDC3B, MTF2, TUBA1B, GMFB, CRISPLD2, CAMK2G, TMEM123, KLHL41, COPS6, ARID4B, PHIP, ALAD, ELOF1, MICOS10, POLE2, ATL1, PITX2, CTSB, PRKAR2A, CSKMT, DYNLT1, KIF21A, DDX21, PABPC1, PDHB, RPL35A, GABARAP, CDK5, F2R, CASP2, PIKFYVE, GJA1, NDUFAF2, DCUN1D2, DNAJA1, PRDX3, RPL31, MMS22L, INO80C, EGR3, PTBP3, KRTCAP2, LARP4, THOC2, RHOBTB3, ITSN1, PRRG4, EIF4EBP1, HDGFL3, RUVBL2, TIMP1, GTF3C6, CD58, IMPDH2, PTPN13, THOC3, NDUFA1, SCML1, PSMB2, CEP85L, CDCA2, FTSJ1, GALR2, KRAS, UBE2L3, ZBTB21, VDAC3, COPE, RPL24, TRAF1, FLVCR1, KLF3, CRISPLD1, IRF1, CCL2, ITM2B, SLU7, H2AC25, ZKSCAN1, LEMD3, ELF1, BIRC3, CALM1, ALDH6A1, DIAPH2, ATAD5, MLLT10, PRKX, LARP4B, GNL3, ANKRD33B, CKS1B, GRPEL2, CCDC181, NFAT5, RLIG1, GPX1, FAM171B, PTRH2, KPNA6, STX8, TCP1, ARID1B, ANKZF1, AMMECR1, IL7R, LRP8, POLD2, UNC5C, ATM, PSMD8, IBTK, KLF12, TMEM222, SEMA4D, POFUT3, ROMO1, MYL12A, RPS29, ATP6V1G1, MT-CO3, PALS1, OAZ1, YEATS4, HADHB, MPP3, ZNF770, CHML, IRF2, HERPUD1, ERP29, CSF1, DKC1, WDR6, ASH1L, TET2, PFDN2, EMC2, RAB11A, AP5M1, MED11, HSPB1, BRWD3, BRCA2, AAMDC, UTRN, RPL37, FIGN, NAA50, NTMT1, MICA, FBXO45, TRPM7, NHP2, PPIB, BLCAP, PTPRF, EIF4A3, SPOCK3, ATAD2, POGK, TEX15, NDUFB7, TMPO, MYL6, UQCRH, RECQL5, OFD1, CNOT4, MAGT1, TBC1D32, ZSCAN9, APLF, RTKN2, PEAK1, COX14, SNU13, FLG, ARHGAP18, SORBS2, CEP350, CHMP2B, TRIAP1, CMAS, TMOD2, BMPR2, PRDM5, FZD3, IL6R, NAPA, UBFD1, SESN3, RTL8A, TBCA, CCL20, ITSN2, DYNLRB1, TGFBI, ATP5MC1, EPHA4, TCEAL4, COA3, ATP5F1E, TALDO1, PCCA, PFDN5, METTL8, CREBBP, FRMD6, TFPI2, ID3, ETS2, ENSA, PDCD5, KLHL11, EXTL2, ONECUT2, MCFD2, ANKMY2, OXR1, FAM13C, LIF, GNPNAT1, ZNF280C, CD44, EIF3I, ITGAM, FAM217B, TMEM187, YWHAH, TOMM40, FAM199X, NPIPB5, CD14, RPL21, SRP68, NUDT3, MAP3K21, STT3B, RPRD2, RPL13, RPS3, NACA, CREB5, VPS13C, UBA6, RAD51C, BCLAF1, BCLAF3, CCNL1, ATP5IF1, MAN1B1, RDX, TMED7, GINS1, PLPP3, TRAPPC2L, SLF2, MRPL20, RPL3, FAT3, IMP3, SLC25A6, XBP1, MPP1, THRB, ABI2, CCDC18, CTSV, ARHGAP32, ELF4, PHACTR4, TP53RK, FEZ1, ADM, STK40, ANXA4, MAP3K2, CD59, FDFT1, UBE2T, SMC2, MAX, CPEB4, RASAL2, RAB13, ZWINT, AGPS, BIRC6, CACNB4, DGKE, PCDH7, PRMT1, KLHL23, PSMB5, FBL, ART5, FOXJ3, TYW5, PPIH, DR1, HOXB5, DDO, AFF2, PRKACB, MSI2, PECR, MRPS16, RPS27, CFAP119, HEY1, UQCRQ, COX8A, RPL23A, COX7C, SMARCB1, ATXN7, AHCTF1, SMCHD1, DCTN1, RNF123, SPEN, SF3A1, ASB13, SLC25A24, AGGF1, ZSCAN21, PRIMA1, PTAR1, NUP43, CTNNAL1, PJA2, CREB3L2, EEF1G, LATS1, SUB1, DUSP1, UCHL3, ROCK1, EIF3E, H2BC12, TMEM214, NEDD9, MITF, GOLGA8A, PNKD, FTH1, TRUB1, KIFBP, ATP5PB, YES1, NAA15, BBS2, HMGN3, ZNF181, FZD1, DLL3, RELB, ZNF615, TMOD3, MAP1B, MT-CO1, IFNAR2, AP1S3, ACTA2, ORMDL2, NFIB, PAX6, TJP1, CCNT1, RPL32, COX6C, BRK1, SELENOP, ERGIC3, RPS10, NAP1L3, LIMA1, SGPP1, SIRT2, HSPB8, COMMD6, PGGHG, CPNE3, PRPF40A, CSNK2B, EIF5, PRKCI, ZDBF2, PLEKHM3, DCTN4, MANEA, NFKBIA, RFK, ACAT2, GCLM, SEC13, RAPGEF6, CAMK4, ATP13A1, XPO4, ZNF518B, BAG4, RPL17, ABL2, CDC42EP3, RWDD2B, UBC, NDUFA13, PEG10, EIF1, VPS13B, CRYBG3, YJU2B, SIRT4, FLRT3, RNF7, CCL8, RPL8, SYDE2, PPIE, PHF5A, NUCKS1, NISCH, SPG21, LAMB2, UBB, EXOSC7, JAGN1, RPL18, ZNF451, CDC50A, NT5C3A, PGK1, ZBED8, NEDD4L, ATF3, SLC39A14, CEP290, NTS, CLIC4, PA2G4, DMD, TOPORS, HLA-A, ALOX5, CNN3, HLA-DQB1, TBC1D31, KCTD12, SPG11, GFOD1, DNAJC22, MXI1, SMAD9, AAAS, USP37, F8, MRPL16, CCDC68, CENPE, BEX3, NOC3L, TIMM13, TNFRSF12A, C11orf68, DEPTOR, HLA-F, ACYP2, PPA1, BEX2, MFSD1, VHL, NHLRC2, TNC, IL17RD, HNRNPA1, NDUFB8, ILF2, MT-ND4, GSTP1, LAMTOR2, NFIA, TMT1B, SERPINB2, IRGQ, RPL5, GSTO2, TMEM45A, DDX39A, E2F8, MTMR9, AIFM1, CDKL5, NMB, STXBP5, MOAP1, HSPA1A, TMEM37, HMGN2, SETX, RHPN2, KCNK9, GSTO1, HS6ST3, NEDD8, NUP58, NDC1, PANK3, SRRM1, SNX22, RPL28, HAGH, TECR, HAUS5, EIF3M, PLEKHA3, UBXN7, CILK1, FLOT2, RAB27A, GATAD2B, PDE12, ESRRG, EMB, MRPS11, NEK1, ITGB5, ALDOC, SDC4, NAMPT, EDF1, ANKHD1, HOOK1, AKAP11, MIER3, SUCLG1, TMA7, DDR1, LGALS3, NONO, PBX1, KIF1B, SERPINB7, BAZ1A, PRRC2C, PCBD1, POGLUT3, TUT7, CPD, UTP20, NRIP1, RNF169, TUBB, STK17B, ZC3HAV1, PPP1R15A, SEC61G, PLD3, SLC41A1, SCAMP1, ZNF197, TUBB2A, GINS2, LPIN2, PRDX1, OAS3, TPR, ELK4, ATP5PD, BAZ2B, SRP14, RBM41, SCAF11, CXCL3, GPRIN3, COXFA4, PNRC1, KLHL5, CREB1, NKTR, CCN1, STX11, DNPEP, PILRB, DYNLL1, GOLIM4, RPS3A, AKR1A1, PROK2, PGAM1, RIC1, NOPCHAP1, C17orf67, ZBTB5, CACUL1, PRDX2, TAF9, RPL34, CACYBP, ZFYVE16, MRFAP1, DDIT3, ZCCHC24, NECTIN4, RPS5, NPC2, FAM241A, WNK3, NECAB1, ASXL2, MPP7, PELO, RPL39L, ZBED3, PARK7, EXOC5, CLN5, SAMTOR, PCDHGC3, TSPO, CYB5A, AP1G1, APOOL, SEMA3C, COX6A1, CPSF2, ABCB9, ATP11C, CSRP2, SSBP1, ENY2, ERV3-1, PFKL, BACE1, RHOB, PRKDC, RAVER2, RAD18, RNF150, ZNF121, APOBEC3B, RABGGTB, IK, SNRPD3, TMEM245, RHBDF1, TNKS2, SMARCC2, PIK3CA, BCL2L1, CCT7, HSPA1B, CEP170, SLC38A9, ZNF32, TSC22D3, CC2D1A, ZNF25, LASP1, BCKDHA, FCHO2, SPRY2, CHM, MAN2C1, NRP1, CMTM6, ENAH, PHB1, IFITM3, USP8, TRAM1, GDF11, TFPI, UQCRC1, HSPA4L, ZDHHC2, ANXA1, CENPF, MRPL34, EXPH5, DAD1, PHF6, DPY19L1, LRP6, CHIC2, FGF2, CENPT, PAPOLG, PCDH9, AKR1B1, ABCA5, FDPS, GPR108, ADISSP, TMEM181, EWSR1, PSMC2, NDUFC2, CLINT1, NFKB1, MT-CO2, TRIM26, TMEM9B, NEIL2, KCNMB4, UXT, CEP41, BEX1, HNRNPC, ZNF281, BTBD7, WASL, RPS16, PIGM, ZNF619, ORC6, ZDHHC20, CPNE1, MECOM, THUMPD1, OSBPL8, LGALS3BP, SLIT2, MRPL36, SENP3, GTF2E1, ATG2B, SELENOK, SLC6A15, MAP2K1, PSMB4, PMS1, EMP3, UQCC2, EMC4, WNT5A, RPS27L, RPL37A, TMEM50A, EEF1A1, PCIF1, AAK1, RAB6A, ALG2, NME1, SNRPC, NAP1L1, TIFA, ZNF678, COX17, SPINT2, TMSB10, NDUFA7, BAG3, MAGI3, CKAP2L, ECH1, LCORL, COX5B, PCM1, STRN, ISYNA1, ZNF507, RAB3IP, IGSF3, STRN3, ARL5B, GYG2, CYB5R3, UHMK1, CKB, TRIM47, VEZF1, NT5DC3, MBNL3, BRCA1, CEP135, RPRD1B, EML5, MRPL18, TPT1, AKAP13, SNAI2, RPS24, MTPN, SLC36A1, SCYL2, RPS28, LAMP3, AP1S2, LEPR, MAP2K6, TSHZ3, RNF111, NUTF2, GPS1, RPL9, IFT140, DDIT4, WDR47, PHACTR2, RPS8, WDR90, SHOC2, PLAU, LSM3, ETNK1, C14orf119, ZBTB44, RPS12, WDR27, LBR, KMT2A, XPO1, ZNF573, HNRNPA0, PPP1R12B, H3-3B, PLA2G4C, SSR2, LMLN, STOML2, UQCR11, TMEM87A, PTS, PGM2L1, ATP5F1C, HSP90AB1, JAM2, PIH1D1, LMAN1, PIN4, MN1, STK4, SKP1, ESCO1, HMGB2, MYOF, PGR, PMF1, SLC25A5, NDUFB9, ZNF483, B3GAT3, GAS2L3, LENG8, RICTOR, MSH3, DPCD, SOD1, GRAMD1B, ARPC5, ZYG11B, NDUFB4, SBNO1, TACC1, KIF14, APPL1, MTA2, RPL41, SMAD5, JUNB, CLASP2, SIX1, CLPTM1, ZNF772, BPTF, MRPS34, ANXA6, ABHD2, MED13, NIPBL, FUS, THYN1, FXYD5, SPCS3, PDE3B, TUFM, ZEB1, ADI1, NABP2, CNBP, FAU, DPP8, NOA1, RC3H1, C1GALT1C1, HAX1, CNPY2, PRDX6, GCC2, RC3H2, TUSC2, PRMT7, RAMAC, FIS1, GAL, LDOC1, HSPE1, ELOVL4, TIMMDC1, PABPC1L, NFKBIZ, TAB3, RMC1, IPMK, TIMM10, H4C3, ECHS1, UBE3A, S100A3, KRT8, TIMM17A, CPLANE1, NFE2L2, IFIT1, MOSPD2, BRWD1, NDUFA6, PSME2, RPS20, DENND11, C19orf53, PDS5A, GRN, LTV1, CAAP1, WLS, ROBO1, STRN4, ACOX1, GPATCH4, GPI, TEX264, CSNK1D, SNRPB, ROCK2, FBXO25, NDUFS6, NRIP3, DYRK2, GTF2A1, CXADR, EBF2, PPM1G, ARIH1, CLNS1A, DMAC1, MYO5A, NAA25, PEA15, RGS17, UBA52, BAX, ANKRD13C, STRA6, AMOTL2, HLA-C, MCRS1, CALM2, GTPBP1, USP42, WDR54, DHX29, HIPK3, NPTX2, ARL6IP1, DDX5, SIKE1, SELENOS, SYT14, TRIM59, SNTB2, USP34, NEMF, STARD4, MT2A, RPS2, CBFB, SDHB, CETN2, SWI5, PPP2R1A, PAPSS1, ZNF532, SCML2, SOX4, NDUFS3, GLS, DBF4, TSLP, DENND5B, MEMO1, MID1, SASS6, MSANTD3, SNRPD1, SIM1, COX5A, SAP18, RAB31, ERGIC1, SCCPDH, RRM2, YWHAG, NR3C1, QTRT2, SHISA5, PPP1CA, ATP5F1B, ACAP2, POLK, AFF1, CXCL8, GNB4, ETS1, PFN1, SCN4B, ZNF286A, UBL5, SEC61B, CMBL, CDC42BPA, SNX29, HSP90B1, BDKRB1, PSMB7, MRPL24, SMARCA1, ATP5MG, ZNF638, EIF3L, ILK, SULF2, BRI3BP, VAMP8, MGST3, IER5, MANF, RPL4, DNAJC9, RPS21, RPL19, SFT2D2, STK35, NAF1, PI3, UBXN4, GPAM, ZNF134, FKBP2, RNF34, PRDX4, CCL7, RPL26L1, PHF21A, SNRPE, PSMC5, ZNF180, DIMT1, FAM20B, CSNK2A1, METTL9, HAND1, UROD, ARFGAP2, C8orf76, MRPL48, CXCL1, AFF4, SUCO, NDUFB1, FUNDC2, CD99, KIF3A, PHPT1, DCK, SLC3A2, DHCR7, USP54, IFNGR2, GAPDH, ZFP91, CXCL6, CCDC77, PAXX, GOLGA4, RPS11, RAB10, SLC1A5, FOSB, AP2M1, DDX17, ZBTB8A, CNNM1, PDLIM5, CFL1, HMGN1, MYOM2, IGF2BP3, SVIL, TIMM17B, TSLIG2, DENND4C, MRPL49, GDI1, RCAN1
Column: pgen.1009684.s004.xls-S3_Table-gene_symbol
Caption: 90 minutes (FDR 5%) and 476 genes at 12h compared to the 0h samples (**S4 Table**)  Differential gene expression (FDR 0.05) for CRISPRi samples.hTLR4 Cells were transfected with control, enhancer and promoter gRNAs and a CRISPRi construct. They were then treated with no LPS, LPS for 90 min and LPS for 12h. Differential expression analysis was performed for LPS treatment in CRISPRi control samples, gRNA condition in different LPS treatments, and the interaction between LPS treatment and gRNA condition.(XLS)  Click here for additional data file

Paper: PMC8345867 (part 2 of 3)
